Paper: PMC12730131
Gene lists read by software from the paper's tables and supplementary files (Rummagene). Names were converted to human gene symbols, whatever the organism studied; row order is not kept.

Column: biology-14-01677.nxml-Table_1-Target
Genes (5): CD276 DLL3 NCAM1 SEZ6 SSTR2
